Paper: PMC10997478
Source: Rummagene, which extracts columns of genes from supplementary tables. Genes are given as human symbols even where the study used another organism, and not in the table's order.

Column: NIHMS1965369-supplement-MMC1.pdf-1-UCE_2
Genes (5): ARIH1, NAGPA, UBE2D3, UBE2G1, UBE2R2
